Paper: PMC8415026
Source: Rummagene, which extracts columns of genes from supplementary tables. Genes are given as human symbols even where the study used another organism, and not in the table's order.

Column: Table_2.xlsx-Table_S2-Unnamed_0
Caption: affected by hormones or nutrients and was mainly regulated by abiotic and biotic stresses (**Supplementary Table 2**)  Click here for additional data file
Genes (6): MAP4K1 MAP4K2 MAP4K3 MAP4K4 MAP4K5 MINK1
